Gene lists read by software from the paper's tables and supplementary files (Rummagene). Names were converted to human gene symbols, whatever the organism studied; row order is not kept.

Genes (2380): A1CF A2M ABCB1 ABCB11 ABCF1 ABCG2 ABHD2 ABI3 ABLIM1 ABRACL ACAA1 ACAA2 ACADM ACADS ACADVL ACAP1 ACAP2 ACAT1 ACBD3 ACE2 ACER3 ACIN1 ACO2 ACOX1 ACSL4 ACSL5 ACTB ACTG1 ACTR2 ACTR3 ADA ADAMDEC1 ADAR ADD1 ADD3 ADGRF5 ADH4 ADH5 ADI1 ADIRF AFDN AFG3L2 AFTPH AGAP3 AGPAT2 AGR2 AHCY AHCYL1 AHNAK AHNAK2 AHR AHSA1 AIF1 AIFM1 AK2 AKAP12 AKAP13 AKAP19 AKAP5 AKAP9 AKIRIN1 AKNA AKR1A1 AKR1B10 AKR1C3 AKR7A2 AKR7A3 ALDH1A1 ALDH2 ALDH3A2 ALDOA ALDOB ALKBH5 ALKBH7 ALOX5 ALOX5AP ALPI AMD1 AMN ANAPC11 ANAPC16 ANK3 ANKIB1 ANKRD12 ANKRD9 ANP32A ANP32B ANP32E ANPEP ANTXR2 ANXA1 ANXA11 ANXA13 ANXA2 ANXA4 ANXA5 ANXA6 ANXA7 AOAH AOC1 AP2M1 AP2S1 AP3D1 APBB1IP APEX1 APLP2 APMAP APOA1 APOA4 APOB APOBEC3C APOBR APOC3 APOE APOL6 APP AQP10 ARAP2 ARF1 ARF6 ARFGEF3 ARGLU1 ARHGAP11A ARHGAP18 ARHGAP25 ARHGAP27 ARHGAP30 ARHGAP45 ARHGAP5 ARHGAP9 ARHGDIB ARHGEF1 ARHGEF3 ARHGEF6 ARID1A ARID4A ARID4B ARID5A ARID5B ARIH1 ARL4C ARL6IP1 ARL6IP5 ARPC1B ARPC2 ARPC3 ARPC4 ARPC5 ARPP19 ARRB2 ARRDC2 ASAH1 ASL ASPM ASXL2 ATF3 ATF7IP ATG3 ATM ATP11B ATP1A1 ATP1B1 ATP1B3 ATP2B1 ATP2B4 ATP5F1A ATP5F1B ATP5F1C ATP5F1D ATP5IF1 ATP5MC1 ATP5MC3 ATP5ME ATP5MF ATP5MJ ATP5MK ATP5PB ATP5PD ATP5PF ATP5PO ATP6AP2 ATP6V0A2 ATP6V0E1 ATP6V1F ATP6V1G1 ATP8B1 ATRX ATXN7L3B AURKA AURKAIP1 AUTS2 AZIN1 B2M B3GNT2 B4GALT1 BACE2 BACH1 BAIAP2L2 BANK1 BASP1 BAZ1A BAZ1B BAZ2A BBX BCAS1 BCAS2 BCL11A BCL11B BCL2 BCL2A1 BCL2L11 BCLAF1 BDP1 BEST4 BHLHE40 BIN2 BIRC2 BIRC3 BIRC5 BIRC6 BLCAP BLOC1S1 BLTP1 BLVRB BMP2K BNIP2 BNIP3L BOD1L1 BPTF BRD10 BRD2 BRD4 BRI3 BTF3 BTG1 BTG2 BTN3A1 BTN3A2 BTNL3 BTNL8 BUB3 BUD23 BZW1 C11orf58 C11orf86 C12orf57 C17orf78 C19orf33 C1QA C1QB C1QBP C1QC C1R C1S C1orf115 C6orf62 C9orf78 CA2 CA7 CACYBP CALB2 CALD1 CALM2 CALM3 CALR CAMK2N1 CAMK4 CAND1 CANX CAP1 CAPG CAPN2 CAPNS1 CAPRIN1 CAPZA1 CAPZB CASP8AP2 CAT CAVIN1 CAVIN2 CBR1 CBX3 CBX5 CCAR1 CCDC186 CCDC25 CCDC50 CCDC59 CCDC69 CCDC88A CCDC88B CCK CCL25 CCL5 CCNA2 CCNB1 CCNB2 CCND2 CCND3 CCNG1 CCNI CCNI2 CCR5 CCR7 CCR9 CCSER2 CCT2 CCT3 CCT4 CCT5 CCT6A CCT7 CCT8 CD101 CD151 CD160 CD164 CD19 CD2 CD22 CD244 CD247 CD2AP CD36 CD37 CD3D CD3E CD3G CD44 CD46 CD47 CD48 CD52 CD53 CD55 CD59 CD6 CD63 CD68 CD69 CD7 CD74 CD79A CD79B CD81 CD82 CD83 CD84 CD8A CD8B CD9 CD96 CD99 CDC20 CDC42 CDC42BPB CDC42EP3 CDC42SE1 CDC42SE2 CDC5L CDH1 CDH11 CDH12 CDH17 CDHR2 CDHR5 CDK1 CDK2AP2 CDK5RAP2 CDK6 CDKN1A CDKN1B CDKN2AIP CDKN3 CDR2 CDV3 CDX1 CEBPD CEBPZ CELF2 CENPE CENPF CEP170 CEP350 CEP55 CEP57 CERS6 CES2 CFD CFDP1 CFH CFI CFLAR CFTR CGN CHCHD10 CHCHD2 CHD1 CHD2 CHD4 CHGA CHGB CHID1 CHMP1B CHMP2A CHMP3 CHP1 CHP2 CHST11 CHURC1 CIAO2A CIDEB CIDEC CIRBP CISD1 CISD3 CITED2 CKAP2 CKAP4 CKAP5 CKLF CKS2 CLCA1 CLDN15 CLDN3 CLDN4 CLDN7 CLDND1 CLEC12A CLEC14A CLEC2B CLEC2D CLIC1 CLINT1 CLIP1 CLK1 CLTA CLTB CLTC CLU CMBL CMTM3 CMTM6 CNBP CNDP2 CNIH1 CNN2 CNOT2 CNOT6L CNPY3 CNRIP1 CNTRL COA3 COL15A1 COL18A1 COL1A2 COL3A1 COL4A2 COMMD6 COPS2 COPZ1 COQ4 CORO1A CORO2A COTL1 COX20 COX4I1 COX5A COX5B COX6A1 COX6B1 COX6C COX7A2 COX7B COX7C COX8A COXFA4 CP CPA2 CPA3 CPE CPNE3 CPS1 CR2 CREB1 CREB3L2 CREB3L3 CREBBP CREM CRK CRTAP CRYL1 CS CSDE1 CSF2RB CSK CSNK1G2 CSNK2A1 CSNK2B CSRNP1 CST3 CST7 CTCF CTDSPL CTNNA1 CTNND1 CTR9 CTSB CTSC CTSD CTSE CTSG CTSH CTSS CTSZ CUL1 CUL3 CUL4B CXCL14 CXCR4 CXCR5 CYB561A3 CYB5A CYBA CYBB CYBRD1 CYC1 CYFIP2 CYLD CYP3A4 CYP3A5 CYRIB CYSTM1 CYTH1 CYTIP DAP3 DAZAP1 DAZAP2 DBI DBNL DCAF5 DCAF7 DCN DCXR DDC DDIT4 DDX1 DDX17 DDX18 DDX21 DDX24 DDX27 DDX39A DDX3X DDX46 DDX5 DDX51 DDX52 DDX53 DDX6 DECR1 DEDD2 DEFA5 DEFA6 DEK DENND2D DENND4A DENND4C DENND5B DERL1 DGAT1 DGKA DHRS11 DHX36 DHX9 DIAPH1 DKC1 DLGAP5 DMAC1 DMBT1 DMTF1 DNAJA1 DNAJA2 DNAJB1 DNAJB11 DNAJB12 DNAJB13 DNAJB14 DNAJB2 DNAJC1 DNAJC15 DNAJC21 DNAJC3 DNAJC7 DNAJC8 DNAJC9 DNASE1 DNMT1 DNPH1 DNTTIP2 DOCK10 DOCK2 DOCK8 DOK2 DPEP1 DPP4 DR1 DRAP1 DSG2 DSP DST DSTN DTNBP1 DTYMK DUS1L DUSP1 DUSP10 DUSP11 DUSP2 DUSP21 DUSP4 DUSP5 DUSP6 DUT DYNC1H1 DYNLL1 DYNLL2 DYRK1A DZIP3 EBP ECHDC1 ECHDC2 ECHS1 ECI1 ECI2 ECT2 EDF1 EDN3 EEF1A1 EEF1B2 EEF1D EEIG1 EFCAB14 EFHD2 EGR1 EHD1 EID1 EIF1 EIF1AX EIF2A EIF2AK1 EIF2S2 EIF3A EIF3B EIF3D EIF3E EIF3G EIF3H EIF3I EIF3J EIF3L EIF4A2 EIF4A3 EIF4B EIF4G1 EIF4G2 EIF4H EIF5 EIF5A EIF5B EIF6 ELAPOR1 ELF1 ELF3 ELK4 ELL2 ELOVL5 EMB EMC10 EMC4 EMD EML4 ENO1 ENPP2 ENSA ENTPD1 EP300 EPB41 EPB41L2 EPC1 EPCAM EPHX2 EPRS1 EPS15 EPS8L2 EPS8L3 EPSTI1 ERAP2 ERBB3 ERBIN ERH ERLEC1 ERO1B ERP29 ESD ESRRA ESYT1 ESYT2 ETF1 ETFA ETFB ETNK1 ETS1 ETS2 ETV3 EVI2A EVI2B EVL EXOC1 EZR F10 FABP1 FABP2 FABP5 FAHD1 FAM107B FAM111A FAM120A FAM13A FAM13B FAM3B FAM3D FAM53B FAT1 FAU FBL FBLIM1 FBLN1 FBP1 FBXL2 FBXO11 FBXW5 FBXW7 FCER1A FCER1G FCGBP FCGRT FCMR FDFT1 FDPS FERMT3 FGFR1OP2 FGL2 FILIP1L FIS1 FKBP11 FKBP2 FLI1 FLNA FLNB FLOT1 FMNL3 FNBP1 FNBP4 FOLH1 FOS FOSB FOSL2 FOXN3 FOXO1 FOXP1 FTH1 FTL FUBP1 FUOM FURIN FUS FXR1 FXYD3 FXYD5 FYB1 FYN FYTTD1 G3BP1 G3BP2 GABARAPL1 GABARAPL2 GADD45B GADD45GIP1 GALE GALM GALNT1 GALNT6 GAPDH GATA2 GATAD1 GATM GBP2 GBP3 GBP4 GBP5 GC GCLM GCNT1 GCSAML GDA GGA2 GGA3 GGCT GGNBP2 GGT6 GIMAP7 GIP GLCCI1 GLG1 GLIPR1 GLO1 GLRX GLRX5 GLUL GMFG GNA11 GNA13 GNAI2 GNAI3 GNAS GNB2 GNG12 GNG2 GNL3 GNLY GNPTAB GNPTG GOLGA4 GOLIM4 GOLM1 GPA33 GPATCH8 GPBP1 GPD1 GPI GPR171 GPR183 GPRIN3 GPX1 GPX2 GPX4 GRAP2 GRB2 GRN GSDMB GSDMD GSN GSPT1 GSTA1 GSTK1 GSTO1 GSTP1 GTF3A GTF3C6 GTSE1 GUCY2C GZMA H1-0 H1-10 H1-2 H1-3 H1-4 H2AX H2AZ1 H2AZ2 H3-3B H4C3 HADH HADHA HADHB HAPLN1 HARS1 HAX1 HBB HBEGF HCLS1 HCST HDAC1 HDC HDGF HDHD3 HDLBP HEBP1 HECA HECTD1 HELZ HERC1 HERC2 HERPUD1 HERPUD2 HES1 HEXIM1 HIF1A HINT1 HIPK1 HLA-A HLA-B HLA-C HLA-DMA HLA-DMB HLA-DPA1 HLA-DPB1 HLA-DQA1 HLA-DQB1 HLA-DRA HLA-DRB1 HLA-DRB5 HLA-E HLA-F HMGA1 HMGB1 HMGB2 HMGCS2 HMGN1 HMGN2 HMGN5 HMMR HNF4A HNF4G HNRNPA0 HNRNPA1 HNRNPA2B1 HNRNPA3 HNRNPAB HNRNPC HNRNPD HNRNPDL HNRNPF HNRNPH1 HNRNPK HNRNPM HNRNPR HNRNPU HNRNPUL1 HNRNPUL2 HOOK3 HOPX HP1BP3 HPGD HPGDS HS6ST1 HSD17B11 HSD17B12 HSD17B2 HSDL2 HSP90AA1 HSP90AB1 HSP90B1 HSPA1A HSPA1B HSPA4 HSPA5 HSPA8 HSPA9 HSPD1 HSPE1 HSPH1 HTATIP2 HUWE1 HYI ICAM1 ICAM3 ID1 ID2 ID3 IDH2 IDI1 IER2 IER3 IER5 IFI16 IFI27 IFI27L2 IFI30 IFI44 IFI44L IFI6 IFITM2 IFITM3 IGFBP3 IGFBP4 IGFBP7 IK IKZF1 IKZF2 IKZF3 IL10RA IL16 IL2RB IL2RG IL32 IL33R IL4R IL6ST IL7R ILF2 ILF3 IMP3 IMPDH2 INPP5D INSIG1 IPO5 IPO7 IQGAP1 IQGAP2 IRAK1 IRF1 IRF2BP2 IRF3 IRF4 IRF8 IRS2 ISG15 ISG20 ITGA1 ITGA11 ITGA4 ITGA6 ITGAE ITGAL ITGB1 ITGB2 ITGB7 ITLN1 ITLN2 ITM2A ITM2B ITM2C ITPK1 ITPR2 ITSN2 IVD IVNS1ABP JAK1 JAML JCHAIN JMJD1C JMJD6 JMY JOSD1 JPT1 JUN JUNB JUND JUP KARS1 KAT2B KAT6A KAT6B KBTBD8 KCTD12 KCTD20 KDELR2 KDM2A KDM4B KDM5A KHDRBS1 KHK KHSRP KIDINS220 KIF11 KIF15 KIF1C KIF20B KIF22 KIF5B KIT KLC4 KLF10 KLF12 KLF13 KLF2 KLF4 KLF5 KLF6 KLHL6 KLRB1 KLRD1 KMT2A KMT2C KMT2E KPNA2 KPNA4 KPNB1 KRCC1 KRT10 KRT18 KRT19 KRT20 KRT8 KRT81 KRT82 KRT83 KTN1 LAIR1 LAMB1 LAMB3 LAP3 LAPTM4A LAPTM5 LARP1 LARS1 LASP1 LAT2 LAX1 LBH LBR LCK LCP1 LCP2 LDHA LDHB LDLR LDLRAD4 LEPROTL1 LGALS1 LGALS12 LGALS13 LGALS3 LGALS3BP LGALS4 LIMA1 LIMD2 LIMS1 LIPA LITAF LLGL2 LMAN1 LMAN2 LMNA LMNB1 LMO4 LMO7 LNPEP LPCAT2 LPIN1 LPXN LRP1 LRPAP1 LRPPRC LRRC59 LRRFIP1 LSM14A LSM3 LSM4 LSM7 LTB LUC7L3 LUM LUZP1 LY9 LYL1 LYN LYZ MACF1 MACO1 MACROH2A1 MACROH2A2 MAF MAN1A1 MAN1A2 MANF MAOA MAOB MAP1B MAP1LC3B MAP2K2 MAP3K1 MAP3K2 MAP3K21 MAP3K8 MAP4 MAP7D1 MAPK1 MAPK11 MAPK12 MAPKAPK2 MAPRE2 MARCKS MARF1 MAT2B MATK MATR3 MBD2 MBNL1 MBP MCL1 MCM7 MDFIC MDH2 MDK MED10 MED13 MEF2A MEF2C MEP1A MEP1B MEPCE METAP2 METRNL METTL9 MGAM MGAT1 MGAT4A MGAT4B MGAT5 MGLL MGST2 MGST3 MICAL1 MICALL2 MICOS10 MIDEAS MIER1 MIS18BP1 MISP MITF MKI67 MLEC MLLT6 MLN MLPH MME MOB1A MORC3 MORF4L1 MORF4L2 MPC2 MPEG1 MPHOSPH10 MPHOSPH8 MPST MRFAP1 MRPL11 MRPL12 MRPL16 MRPL18 MRPL51 MRPS25 MRPS26 MRPS34 MRPS35 MS4A1 MS4A2 MS4A8 MSH3 MSL1 MSL2 MSN MST1 MT-ATP6 MT-ATP8 MT-CO1 MT-CO2 MT-CO3 MT-CYB MT-ND1 MT-ND2 MT-ND3 MT-ND4 MT-ND4L MT-ND5 MT1G MT2A MTDH MTPN MTTP MUC13 MUC17 MUC2 MVP MYADM MYCBP2 MYDGF MYH14 MYH9 MYL12A MYL12B MYL6 MYO15B MYO1A MYO6 MYO9B MZB1 MZT2A MZT2B N4BP1 NAA15 NAA38 NAA50 NACA NACA2 NAMPT NANS NAP1L1 NAP1L4 NAPRT NASP NBL1 NBPF10 NCAPD2 NCAPG NCOA3 NCOA4 NCOR2 NDEL1 NDRG1 NDUFA1 NDUFA11 NDUFA13 NDUFA2 NDUFA6 NDUFAB1 NDUFB10 NDUFB4 NDUFB5 NDUFB6 NDUFB9 NDUFS1 NDUFS2 NDUFS3 NDUFS6 NDUFS7 NDUFV1 NEDD9 NET1 NEU1 NEUROD1 NFATC2 NFATC2IP NFE2L1 NFIB NFKB1 NFKBIA NFKBIZ NHERF1 NHERF4 NHP2 NIN NINJ1 NIPBL NIPSNAP1 NKG7 NME1 NOL7 NOLC1 NONO NOP53 NOP56 NOP58 NPC2 NPM1 NPNT NR0B2 NR1D2 NR2F6 NR3C1 NR4A1 NR4A2 NR4A3 NRDC NSA2 NSD2 NSD3 NSMCE1 NSMCE3 NUCB1 NUCB2 NUCKS1 NUCLEOLIN NUDC NUDCD2 NUDT3 NUSAP1 OAT OAZ1 OCIAD2 ODC1 OGA OGDH OLFM4 ONECUT2 ORAI2 OS9 OSBPL8 OSTF1 OTC OTOP3 OXA1L OXNAD1 P2RY10 P4HB PA2G4 PABPC1 PABPC4 PABPN1 PAFAH1B1 PAG1 PAICS PAIP2 PAK1 PAK2 PAM PANK3 PAPOLA PARK7 PARP1 PARP11 PARP12 PARP14 PARP8 PARP9 PATJ PAX5 PAXX PBLD PBRM1 PBX1 PBXIP1 PCBP1 PCK1 PCK2 PCLAF PCLO PCM1 PCNA PCNP PCSK1 PCSK1N PCSK5 PCYT1A PDAP1 PDCD4 PDE4B PDE4D PDE7A PDHA1 PDIA3 PDIA4 PDIA6 PDK4 PDLIM1 PDLIM5 PDS5A PDXDC1 PEBP1 PELO PEPD PER1 PERP PFDN2 PFKFB3 PFKL PFN1 PGGHG PGK1 PGRMC2 PHB1 PHB2 PHF14 PHF20 PHF20L1 PHF3 PHGR1 PHIP PIAS1 PIGR PIH1D1 PIK3AP1 PIK3IP1 PIK3R1 PIM1 PIM2 PIP4K2A PITPNC1 PKM PLA2G2A PLAAT2 PLAAT4 PLAC8 PLAUR PLCG2 PLCL2 PLEK PLEKHA2 PLEKHB2 PLEKHJ1 PLEKHO1 PLIN2 PLIN3 PLPP3 PLS1 PMAIP1 PNP PNRC1 POR POU2AF1 POU2F2 PPIA PPIB PPIG PPM1G PPM1K PPP1CA PPP1CB PPP1CC PPP1R10 PPP1R12A PPP1R15A PPP1R15B PPP1R16A PPP1R16B PPP1R18 PPP1R2 PPP1R21 PPP2CA PPP2R5A PPP2R5C PPP2R5E PPP3CA PPP4C PPP4R3A PRAP1 PRC1 PRDM2 PRDX1 PRDX3 PRDX4 PRDX5 PRDX6 PRELID1 PREX1 PRF1 PRKACB PRKAR1A PRKAR2A PRKCB PRKCH PRKCSH PRKDC PRKX PRNP PRPF38B PRPF40A PRPF6 PRR11 PRR13 PRR15L PRRC2B PRRC2C PRSS3 PRSS8 PRXL2A PSAP PSD4 PSIP1 PSMA4 PSMA5 PSMA6 PSMA7 PSMB2 PSMB3 PSMB5 PSMB6 PSMB7 PSMC3 PSMD2 PSMD7 PSME2 PSPC1 PTBP1 PTBP3 PTGER4 PTGES3 PTGR1 PTGS1 PTK2B PTMA PTP4A1 PTP4A2 PTPN1 PTPN11 PTPN12 PTPN13 PTPN22 PTPN4 PTPN6 PTPN7 PTPRA PTPRC PTPRCAP PTPRF PTPRH PTTG1 PTTG1IP PUF60 PUM2 PURB QDPR QSOX1 RAB10 RAB11A RAB11FIP1 RAB17 RAB21 RAB27A RAB27B RAB2A RAB30 RAB31 RAB32 RAB5IF RAB7A RAB8B RABEP1 RABGAP1L RABL6 RAC1 RAC2 RACK1 RAD21 RAD23B RALB RALBP1 RALGPS2 RALY RAMP1 RAN RANBP1 RANBP2 RANGAP1 RAP1A RAP1B RAPGEF1 RAPGEF2 RARS1 RASA2 RASAL3 RASGEF1B RASGRP1 RASSF1 RASSF2 RASSF5 RB1CC1 RBBP6 RBBP7 RBL2 RBM17 RBM25 RBM27 RBM3 RBM33 RBM38 RBM39 RBM4 RBM47 RBM8A RBMS1 RBMX RBMX2 RBP2 RBPJ RCAN3 RCC2 RCSD1 RECQL REEP3 REEP5 REEP6 REG1A REG3A REG4 REL RESF1 REST RETSAT RFC1 RGS1 RGS10 RGS11 RGS12 RGS13 RGS2 RGS21 RGS22 RHEX RHOA RHOB RHOBTB3 RHOC RHOF RHOH RIF1 RIN3 RIOK3 RIPOR2 RLF RNASE1 RNASEH2C RNASET2 RNF10 RNF125 RNF130 RNF168 RNF186 RNF187 RNF19A RNF213 RO60 ROCK1 ROCK2 RORA RPL10 RPL10A RPL11 RPL12 RPL13 RPL13A RPL14 RPL15 RPL18 RPL18A RPL19 RPL21 RPL22 RPL23 RPL23A RPL24 RPL26 RPL27 RPL27A RPL28 RPL29 RPL3 RPL30 RPL31 RPL32 RPL34 RPL35 RPL35A RPL36 RPL36A RPL37 RPL37A RPL38 RPL39 RPL4 RPL41 RPL5 RPL6 RPL7 RPL7A RPL7L1 RPL8 RPL9 RPLP0 RPLP1 RPLP2 RPN1 RPN2 RPS10 RPS11 RPS12 RPS13 RPS14 RPS15 RPS15A RPS16 RPS18 RPS19 RPS2 RPS20 RPS21 RPS23 RPS24 RPS25 RPS26 RPS27 RPS27A RPS27L RPS28 RPS29 RPS3 RPS3A RPS4X RPS5 RPS6 RPS6KA3 RPS7 RPS8 RPS9 RPSA RPSA2 RRBP1 RRM1 RRM2 RSF1 RSL1D1 RSL24D1 RSRC2 RTN3 RTN4 RUBCNL RUNX3 RYBP S100A10 S100A14 S100A16 S100A4 S100A6 SAMD9 SAMD9L SAMHD1 SAMSN1 SAP30BP SAR1A SAR1B SARAF SASH3 SAT1 SAT2 SATB1 SBNO1 SCAF11 SCAMP2 SCG2 SCG3 SCG5 SCGN SCML4 SCP2 SDC1 SDCBP SDCBP2 SDF4 SDHA SDHB SEC11C SEC13 SEC61B SEC62 SEC63 SECTM1 SEL1L3 SELENOK SELENOP SELENOS SELENOT SELENOW SEMA3B SEMA4D SEMA7A SENP6 SEPHS2 SERBP1 SERF2 SERINC1 SERINC3 SERP1 SERPINA1 SERPINB1 SERPINB6 SERPINB9 SERPINH1 SERTAD1 SESN3 SET SETD2 SETX SF1 SF3A3 SF3B1 SF3B2 SF3B5 SFPQ SFT2D2 SGK1 SH2D6 SH3BGRL SH3BGRL3 SH3BP5 SH3GLB1 SH3KBP1 SHANK3 SHOC2 SI SIGLEC10 SIGLEC6 SIGLEC8 SIK1 SIVA1 SKAP1 SKAP2 SKIL SKP1 SKP2 SLA SLA2 SLAIN2 SLAMF7 SLC11A2 SLC13A2 SLC15A1 SLC18A2 SLC25A1 SLC25A3 SLC25A37 SLC25A39 SLC25A5 SLC25A6 SLC26A3 SLC28A2 SLC2A3 SLC2A5 SLC38A1 SLC38A11 SLC38A2 SLC39A14 SLC39A4 SLC39A5 SLC40A1 SLC44A1 SLC44A4 SLC45A3 SLC46A1 SLC4A4 SLC4A7 SLC5A1 SLC67A1 SLC6A19 SLFN5 SLIRP SLK SLTM SLU7 SMAP2 SMARCA2 SMARCA5 SMARCB1 SMARCC1 SMC1A SMC2 SMC3 SMC4 SMC5 SMC6 SMCHD1 SMG1 SMIM14 SMIM22 SMIM24 SMIM7 SMPD3 SMURF2 SND1 SNRNP200 SNRPB SNRPB2 SNRPC SNRPD1 SNRPD2 SNRPD3 SNRPN SNU13 SNX2 SNX3 SOD1 SOD2 SON SOS1 SP100 SP110 SP140 SPARC SPARCL1 SPATA13 SPATS2L SPCS1 SPCS2 SPCS3 SPECC1 SPEN SPG21 SPIB SPINK1 SPINK13 SPINK4 SPINT1 SPINT2 SPN SPOCK2 SPTY2D1 SQSTM1 SREK1 SRGN SRI SRP72 SRPK1 SRRM1 SRRT SRSF11 SRSF2 SRSF3 SRSF5 SRSF6 SRSF7 SSB SSBP1 SSBP4 SSH1 SSPN SSR1 SSR2 SSR3 SSR4 SSRP1 SSX2IP ST13 ST14 ST3GAL1 ST6GAL1 STAG2 STAP2 STARD10 STARD7 STAT1 STAT3 STAT4 STAT5A STAT5B STAT6 STIP1 STK10 STK17A STK17B STK4 STMN1 STOM STOML2 STRAP STT3B STX16 STX3 STXBP5 STXBP6 SUB1 SUCLG1 SUCLG2 SUCO SULT1A1 SULT1A2 SULT1B1 SULT2A1 SUMO2 SUN2 SUPT16H SUPT20H SURF4 SUSD1 SUZ12 SWAP70 SYAP1 SYF2 SYK SYNCRIP SYNE1 SYNE2 SYNGR2 SYNRG SYTL2 SYTL3 SZRD1 TAB2 TACC1 TACC3 TAF15 TAF1D TAF7 TAGAP TAGLN2 TALDO1 TANK TAOK1 TAP1 TAPBP TASOR TAX1BP1 TBC1D10C TBC1D15 TBCB TBL1XR1 TCF4 TCOF1 TCP1 TCP11 TDP2 TDRD3 TENT4B TENT5A TENT5C TERF2IP TESPA1 TFAM TFF1 TFF3 TFG TFRC TGFB1 TGFBR2 THEMIS THOC2 THRAP3 THUMPD1 TIGIT TIMM13 TIMM8B TIMP1 TIMP3 TIPARP TKFC TKT TKTL1 TLE5 TLK1 TLN1 TM4SF1 TM4SF20 TM4SF4 TM4SF5 TM9SF3 TMC5 TMC6 TMC8 TMED10 TMED3 TMED4 TMED9 TMEM106C TMEM123 TMEM131L TMEM176A TMEM176B TMEM184A TMEM219 TMEM258 TMEM37 TMEM45B TMEM50A TMEM59 TMEM87A TMF1 TMIGD2 TMOD3 TMPO TMPRSS15 TMSB10 TMSB4X TMX4 TNFAIP3 TNFRSF13B TNFRSF14 TNFRSF1A TNFRSF1B TNFSF10 TNIK TNIP1 TNKS TNKS2 TNRC6A TNRC6B TNRC6C TOM1L1 TOMM70 TOP2A TOP2B TOR1AIP2 TP53I3 TPD52 TPI1 TPM1 TPM3 TPM4 TPR TPSAB1 TPSD1 TPX2 TRA2B TRAF3 TRAF3IP3 TRAM1 TRAP1 TREH TRIB1 TRIB2 TRIM26 TRIM28 TRIM38 TRIM44 TRIP12 TRMT112 TRPM7 TSC22D1 TSC22D3 TSEN54 TSPAN1 TSPAN3 TSPAN31 TSPAN8 TSPO TSPO2 TSPYL1 TSPYL2 TST TTC1 TTC17 TTC3 TTC31 TTC38 TTC39C TTR TUBA1A TUBA1B TUBA1C TUBA4A TUBB TUBB1 TUBB4B TUFM TUT7 TXN TXN2 TXNDC17 TXNIP TXNL1 TYMP TYMS TYROBP U2AF1 U2SURP UACA UBA1 UBA52 UBAC2 UBASH3B UBC UBE2B UBE2C UBE2D2 UBE2D3 UBE2G2 UBE2I UBE2J1 UBE2K UBE2L3 UBL3 UBP1 UBQLN1 UBR5 UBTF UBXN4 UFM1 UGT2A3 UHMK1 UQCRC1 UQCRC2 UQCRFS1 UQCRH UQCRQ URI1 USH1C USO1 USP1 USP11 USP20 USP3 USP34 USP36 USP47 USP7 USP9X USPL1 UTRN UVRAG UXT VAMP8 VASP VAT1 VAV1 VCP VDAC1 VDAC3 VDR VEGFA VIL1 VIM VMP1 VNN1 VOPP1 VPS13A VPS13C VPS28 VPS35 VPS37B VWA1 VWA5A WAC WAPL WASF2 WBP11 WDR1 WDR11 WDR26 WDR33 WDR82 WIPF1 WNK1 WSB1 WTAP XBP1 XDH XIAP XPNPEP2 XPO1 XRCC5 XRCC6 XRN1 XRN2 YBX1 YBX3 YIPF5 YME1L1 YPEL5 YTHDC1 YWHAB YWHAE YWHAH YWHAQ YWHAZ YY1 ZAP70 ZBED1 ZBTB1 ZBTB11 ZBTB38 ZC3H11A ZC3H13 ZC3HAV1 ZCCHC13 ZCCHC2 ZEB2 ZFAND5 ZFAND6 ZFP36 ZFP36L1 ZFP36L2 ZFR ZG16 ZKSCAN1 ZMAT2 ZMIZ1 ZMYM2 ZNF106 ZNF148 ZNF207 ZNF217 ZNF292 ZNF331 ZNF394 ZNF430 ZNF609 ZNF638 ZNF800 ZNRF1 ZRANB2
Column: jciinsight-6-148920-s202.xlsx-Supplemental_Table_2A-Supplemental_Table_2
Caption: Supplemental table 2

Genes (433): AADAC ABCB1 ABCC2 ABCG2 ABHD2 ACAA1 ACAA2 ACADM ACADSB ACAT1 ACE2 ACOX1 ACSL5 ADA ADH4 AGPAT2 AGR2 AHNAK AKAP19 AKR1B10 AKR7A3 ALDOB ALPI ANK3 ANP32B ANPEP ANXA10 ANXA4 AOC1 APLP2 APOA1 APOA4 APOB APOBEC1 APOC3 AQP10 AQP11 ATP1A1 ATP1B1 ATP1B3 ATP2B1 AZGP1 B2M BCLAF1 BST1 BTNL8 C11orf86 C17orf78 C1QTNF12 C1orf115 C8G CA2 CACYBP CBR1 CCND2 CCSER2 CCT2 CD36 CD74 CDH17 CDHR2 CDHR5 CEACAM6 CES2 CGN CHD4 CIDEB CIDEC CLCA1 CLU CNDP2 COL17A1 CREB3L3 CTSD CTSE CTSZ CXADR CYBRD1 CYP2C18 CYP2C9 CYP2J2 CYP3A4 CYP3A5 CYP4F2 CYSTM1 DEFA5 DGAT1 DHDH DHRS3 DHRS7 DMBT1 DNAJA1 DNAJB1 DNASE1 DPEP1 DPP4 DSC2 DST EDN3 EEF1A1 EEF1B2 EEF1D EHF ELAPOR1 EMB ENPEP ENPP3 ENPP7 ENTPD5 EPCAM ERBIN FABP1 FABP2 FAT1 FBL FBP1 FCGBP FGL2 FLVCR1 FMO5 FOLH1 FRA10AC1 FUCA1 FUOM GALNT1 GALNT6 GBP3 GDA GLO1 GLRX GNG12 GOLIM4 GPA33 GPX2 GPX4 H1-2 H2AZ1 HACL1 HADHB HBB HEPH HHLA2 HLA-A HLA-B HLA-C HLA-DPA1 HLA-DPB1 HLA-DQB1 HLA-DRA HLA-DRB1 HLA-DRB5 HLA-F HMGB1 HMGB2 HMGN2 HNF4G HNRNPA1 HPGD HSD17B11 HSD17B2 HSP90AA1 HSP90AB1 HSPA1A HSPA1B HSPD1 HSPE1 HSPH1 HTATIP2 HYI IDH2 IL32 ILF3 IQGAP2 ISG20 ITLN1 ITM2B IYD KPNB1 KRT18 KRT20 LAMA3 LAMB3 LAMP1 LDHA LDHB LDLR LGALS3 LIPA LMAN1 LPGAT1 LPIN2 LYZ MAF MAOB MAP3K2 MARCKS MARCKSL1 MDK MEP1A MEP1B MGAM MISP MLEC MME MOGAT2 MPP1 MT-CO2 MT1E MTTP MUC13 MUC17 MUC3A MXD1 MYH14 MYO15B MYO1A NACA NANS NBL1 NCOA4 NHERF4 NME1 NOLC1 NOP56 NOP58 NPC1L1 NPM1 NPNT NPTN NR0B2 NR4A1 NUCB1 NUCB2 NUCKS1 NUCLEOLIN OAT OGDH OLFM4 OTOP3 P4HB PA2G4 PANK3 PBLD PCK1 PCK2 PCSK5 PEPD PGRMC2 PHB1 PHGR1 PLAAT2 PLAAT4 PLIN2 PLOD2 PLS1 PMP22 POR PPIA PPP1R1B PRR13 PTMA QSOX1 RACK1 RBM25 REEP3 REG1A REG3A REG4 RETSAT RHOC RIOK3 RMDN3 RNF128 RPL10 RPL10A RPL11 RPL12 RPL13 RPL13A RPL14 RPL15 RPL17 RPL18 RPL18A RPL19 RPL21 RPL22 RPL23 RPL23A RPL24 RPL26 RPL27 RPL27A RPL3 RPL31 RPL32 RPL34 RPL35 RPL35A RPL36 RPL36A RPL37 RPL37A RPL39 RPL4 RPL5 RPL6 RPL7 RPL7A RPL8 RPL9 RPLP0 RPLP1 RPLP2 RPS10 RPS11 RPS12 RPS14 RPS15 RPS15A RPS16 RPS18 RPS19 RPS2 RPS20 RPS21 RPS23 RPS24 RPS25 RPS27 RPS27A RPS28 RPS29 RPS3 RPS3A RPS4X RPS5 RPS6 RPS7 RPS8 RPS9 RPSA RSL1D1 RTN4 S100A10 S100G SAR1B SCP2 SECTM1 SELENOP SERBP1 SERINC2 SERPINA1 SET SFPQ SGK1 SI SKIL SLC11A2 SLC12A2 SLC13A2 SLC15A1 SLC19A1 SLC1A1 SLC25A5 SLC26A3 SLC27A4 SLC28A2 SLC2A12 SLC2A2 SLC2A5 SLC30A1 SLC30A10 SLC31A1 SLC35G1 SLC38A1 SLC39A14 SLC39A4 SLC3A1 SLC40A1 SLC43A2 SLC44A4 SLC46A1 SLC4A7 SLC5A1 SLC6A19 SLC6A8 SLC7A9 SMARCC1 SMIM24 SMPDL3A SNRPD2 SOX4 SPINK4 SSRP1 SSX2IP STARD10 STAT6 STMN1 SULT1A1 SULT1B1 SULT2A1 TDP2 TFF3 TFPI TGOLN2 TIMP2 TKT TM4SF20 TM4SF4 TMBIM6 TMED4 TMEM123 TMEM220 TMEM253 TMEM37 TMEM59 TMPRSS15 TMSB10 TNFRSF1A TNFSF10 TREH TSPAN3 TSPAN8 TUBA1B TUBB UGT2A3 UGT2B17 UGT2B7 VNN1 XPNPEP2 YBX1 ZG16
Column: jciinsight-6-148920-s202.xlsx-Supplemental_Table_2B-Supplemental_Table_2
Caption: Supplemental table 2

Genes (311): AADAC ABCG2 ACAA1 ACAA2 ACADM ACADSB ACBD5 ACE2 ACOT8 ACOX1 ACSL5 ADA AGPAT2 AKR1B10 AKR7A3 ALAS1 ALDH1A1 ALDH3A2 ALDH6A1 ALDOB ALPI ANK3 ANO10 ANPEP ANXA10 ANXA11 ANXA13 ANXA4 AOC1 APLP2 APOA1 APOA4 APOB APOBEC1 APOC3 AQP10 AQP11 ARL14 ATF3 ATP1A1 ATP1B1 ATP5F1E ATP6V0A1 ATP6V0E1 ATP8B2 B2M BIRC3 BNIP5 BRD2 C1orf115 CA2 CALM1 CBR1 CCK CCL28 CCL5 CCSER2 CD151 CD164 CD36 CD55 CD74 CDH1 CDH17 CDHR2 CEACAM1 CEACAM6 CES2 CIDEB CIDEC CLCA1 CLIC5 CLU CMAS CMBL CMPK1 CNDP2 CRYL1 CTSB CTSE CTSH CYBRD1 CYP2C18 CYP2J2 CYP3A4 CYP3A5 CYSTM1 DEFA5 DHDH DNAJB1 DPP4 DSC2 EDN3 EEF1A1 EEF1B2 EMB ENTPD5 EPCAM ETFDH EZR FABP2 FAM3B FAT1 FBP1 FBXO2 FCGBP FMO5 FOLH1 GALNT1 GCHFR GCLC GCNT3 GDA GLRX GNG12 GPA33 GSTA2 HACL1 HADHA HADHB HBB HHLA2 HLA-DQB1 HLA-DRA HLA-DRB1 HNF4G HPGD HSD17B11 HSD17B2 HSP90AA1 HSP90AB1 HSPH1 HTATIP2 IFI27 IFI6 IFITM3 IFNGR1 ISG15 ITM2B IYD JCHAIN KLF6 KPNB1 KRT20 LAMA3 LAMB3 LAMP2 LDHA LYZ MAF MAOA MAP3K2 MEP1A MEP1B MFN2 MGAM MGST3 MISP MLN MME MOGAT2 MTTP MUC13 MUC17 NBL1 NCKAP1 NCOA4 NDUFS1 NPC1L1 NPM1 NQO1 NUCLEOLIN OAT OLFM4 OTOP3 P4HB PBLD PCK1 PCK2 PDK4 PEPD PGGHG PGRMC1 PHGR1 PICALM PINK1 PJA2 PKN2 PLAC8 PLIN2 PLS1 PON2 POR PPM1A PPP1CC PRR15 PRSS8 PTMA RAB10 RBBP6 REG1A REG3A REG4 RETSAT RHOC RHOU RMDN3 RNPEP RPL10A RPL12 RPL13 RPL14 RPL18A RPL21 RPL24 RPL26 RPL27A RPL3 RPL31 RPL32 RPL34 RPL35 RPL36A RPL37 RPL39 RPL4 RPL6 RPL7 RPL7A RPL9 RPLP1 RPLP2 RPS10 RPS12 RPS15 RPS15A RPS18 RPS19 RPS2 RPS21 RPS24 RPS27 RPS27A RPS28 RPS29 RPS3 RPS3A RPS7 RPS8 RPSA RRAS RTCB RTN4 SAR1B SCP2 SDCBP2 SECTM1 SELENOP SI SLC11A2 SLC13A2 SLC15A1 SLC1A1 SLC25A5 SLC26A3 SLC28A2 SLC2A2 SLC2A5 SLC30A1 SLC31A1 SLC36A1 SLC39A14 SLC3A1 SLC46A1 SLC4A7 SLC5A1 SLC6A19 SLC7A7 SLC7A9 SMIM5 SOX4 SPINK4 SSX2IP SULT1B1 SULT2A1 TDP2 TFF3 TGOLN2 TM4SF20 TM4SF4 TMBIM1 TMBIM6 TMED4 TMEM37 TMEM45B TMPRSS15 TMPRSS2 TNFRSF1A TREH TSPAN3 TSPAN8 TUBA1B UGT2A3 UGT2B17 UGT2B7 USH1C VNN1 XAF1 XPNPEP2 YBX1 ZG16
Column: jciinsight-6-148920-s202.xlsx-Supplemental_Table_2C-Supplemental_Table_2
Caption: Supplemental table 2

Paper: PMC8409978 (part 1 of 2)
